Paper: PMC12064734
Source: Rummagene, which extracts columns of genes from supplementary tables. Genes are given as human symbols even where the study used another organism, and not in the table's order.

Column: 41597_2025_5101_MOESM2_ESM.xlsx-Table_S8-Unnamed_1
Genes (71): CCT2, CCT3, CCT4, CCT5, CCT6A, CCT7, CCT8, CRYAA, CRYAB, DNAJA1, DNAJA2, DNAJA3, DNAJA4, DNAJB1, DNAJB11, DNAJB12, DNAJB13, DNAJB2, DNAJB4, DNAJB5, DNAJB6, DNAJB9, DNAJC1, DNAJC10, DNAJC11, DNAJC12, DNAJC13, DNAJC14, DNAJC15, DNAJC16, DNAJC17, DNAJC18, DNAJC19, DNAJC2, DNAJC21, DNAJC22, DNAJC24, DNAJC25, DNAJC27, DNAJC3, DNAJC30, DNAJC4, DNAJC5, DNAJC6, DNAJC7, DNAJC8, DNAJC9, GAK, HSCB, HSP90AA1, HSPA12A, HSPA12B, HSPA13, HSPA14, HSPA1L, HSPA4, HSPA4L, HSPA5, HSPA8, HSPA9, HSPB1, HSPB2, HSPB3, HSPB7, HSPD1, HSPE1, HSPH1, IFT25, SACS, SEC63, TCP1

Column: 41597_2025_5101_MOESM2_ESM.xlsx-Table_S9-Unnamed_1
Genes (72): CCT2, CCT3, CCT4, CCT5, CCT6A, CCT7, CCT8, CRYAA, CRYAB, DNAJA1, DNAJA2, DNAJA3, DNAJB1, DNAJB11, DNAJB12, DNAJB13, DNAJB14, DNAJB2, DNAJB4, DNAJB5, DNAJB6, DNAJB9, DNAJC1, DNAJC10, DNAJC11, DNAJC12, DNAJC14, DNAJC15, DNAJC16, DNAJC17, DNAJC18, DNAJC19, DNAJC2, DNAJC21, DNAJC22, DNAJC24, DNAJC25, DNAJC27, DNAJC28, DNAJC3, DNAJC30, DNAJC4, DNAJC5, DNAJC5B, DNAJC6, DNAJC7, DNAJC8, DNAJC9, GAK, HSCB, HSP90AA1, HSPA12A, HSPA13, HSPA14, HSPA1L, HSPA4, HSPA4L, HSPA5, HSPA8, HSPA9, HSPB1, HSPB2, HSPB3, HSPB7, HSPB8, HSPD1, HSPE1, HSPH1, IFT25, SACS, SEC63, TCP1
